Paper: PMC12097481
Source: Rummagene, which extracts columns of genes from supplementary tables. Genes are given as human symbols even where the study used another organism, and not in the table's order.

Column: supplementary_materials.pdf-0-Unnamed_0; supplementary_materials.pdf-2-TFR; supplementary_materials.pdf-3-TFR
Genes (5): FTH1, FTL, GAPDH, GPX4, HMOX1
